Source: Rummagene, which extracts columns of genes from supplementary tables. Genes are given as human symbols even where the study used another organism, and not in the table's order.

Genes (5): F7, ATP5PF, F5, F2, F3
Column: gels-10-00267.nxml-Table_3-F; gels-10-00267.nxml-Table_4-F; gels-10-00267.nxml-Table_5-Formulation; gels-10-00267.nxml-Table_6-Formulation

Paper: PMC11049017
